Paper: PMC3804553
Gene lists read by software from the paper's tables and supplementary files (Rummagene). Names were converted to human gene symbols, whatever the organism studied; row order is not kept.

Column: pone.0078045.nxml--Unnamed_2
Caption: the ribosomal protein S6 kinase (RPS6KA5) when compared to both resting and M2 MΦ (**Table 1**)  PCR Array for CMEGeneAURKBDNMT3ADNMT3BESCO2HDAC2HDAC9KAT2APRMT5SETD6SETD7SMYD3HDAC4NSD1DNMT1
Genes (15): AURKA, AURKB, DNMT1, DNMT3A, ESCO2, HDAC2, HDAC5, HDAC9, KAT2A, KAT6B, NEK6, PRMT7, RPS6KA5, SETD6, SMYD3

Column: pone.0078045.nxml--Unnamed_4
Caption: the ribosomal protein S6 kinase (RPS6KA5) when compared to both resting and M2 MΦ (**Table 1**)  PCR Array for CMEGeneAURKBDNMT3ADNMT3BESCO2HDAC2HDAC9KAT2APRMT5SETD6SETD7SMYD3HDAC4NSD1DNMT1
Genes (9): AURKA, AURKC, HDAC4, KAT5, KAT7, KDM6B, KMT2A, RPS6KA5, SETD1A

Column: pone.0078045.nxml--Unnamed_6
Caption: the ribosomal protein S6 kinase (RPS6KA5) when compared to both resting and M2 MΦ (**Table 1**)  PCR Array for CMEGeneAURKBDNMT3ADNMT3BESCO2HDAC2HDAC9KAT2APRMT5SETD6SETD7SMYD3HDAC4NSD1DNMT1
Genes (14): AURKB, DNMT1, DNMT3A, DNMT3B, ESCO2, HDAC2, HDAC4, HDAC9, KAT2A, NSD1, PRMT5, SETD6, SETD7, SMYD3
